Source: Rummagene, which extracts columns of genes from supplementary tables. Genes are given as human symbols even where the study used another organism, and not in the table's order.

Genes (19): FANCE GPC3 ARID2 MSH6 SETD2 MAP3K1 SRC DDR2 TSC2 PDGFRA ERBB3 CD79A IDH2 FLT3 PTCH1 BRCA1 NFKBIA KDR CIC
Column: mmc2.docx-0-ABL1
Caption: Multimedia component 2

Genes (19): FUBP1 PHF6 NOTCH1 STK11 CREBBP TSHR ERBB4 MTOR PTEN SF3B1 BRCA2 CD79B GRIN2A FAS DICER1 ASXL1 MAP4K3 IKZF1 KIT
Column: mmc2.docx-0-AKT1
Caption: Multimedia component 2

Genes (19): CRLF2 BRIP1 H3-3A PIK3CA SLC7A8 ERCC5 IL6ST MDM2 FBXO11 NOTCH2 GATA1 SUFU MUTYH U2AF1 ATM KLF6 PTPN11 CDC73 DNMT3A
Column: mmc2.docx-0-AKT2
Caption: Multimedia component 2

Genes (19): FBXW7 PIK3R1 ECT2L SMAD4 NPM1 MYC CDH1 GATA2 ATRX TERT CSF1R KMT2D ESR1 MED12 BTK RAC1 IL7R H3C2 VHL
Column: mmc2.docx-0-ALK
Caption: Multimedia component 2

Genes (19): JAK1 PMS2 RB1 EZH2 NRAS KRAS CTNNB1 BAP1 CDK12 EGFR GATA3 HNF1A BUB1B MEN1 FGFR2 SMARCA4 MYD88 WT1 TNFAIP3
Column: mmc2.docx-0-AMER1
Caption: Multimedia component 2

Genes (19): SMARCB1 RET PPP2R1A NF1 XPC TNFRSF14 TENT5C HRAS JAK2 EP300 MAP2K1 CDK4 CYLD MET GNA11 FGFR3 CARD11 BCL6 PALB2
Column: mmc2.docx-0-APC
Caption: Multimedia component 2

Genes (19): FANCA PAX5 CDKN2A EPCAM HSPH1 ZNF2 ROS1 GNAQ FH BCOR MLH1 JAK3 SMO MAP2K2 TP53 PRDM1 DAXX NF2 CBL
Column: mmc2.docx-0-AR
Caption: Multimedia component 2

Genes (19): MSH2 BRAF SDHB PRKAR1A FANCD2 PBRM1 FLCN TSC1 IDH1 MAP2K4 NFE2L2 SPOP KDM6A CHEK2 ZRSR2 GNAS CBLB DDB2 ERBB2
Column: mmc2.docx-0-ARID1A
Caption: Multimedia component 2

Paper: PMC9643172
